Paper: PMC7282019
Gene lists read by software from the paper's tables and supplementary files (Rummagene). Names were converted to human gene symbols, whatever the organism studied; row order is not kept.

Column: nutrients-12-01281.nxml--Target_Gene
Caption: the collagen-containing extracellular matrix (GO:0062023, p–adj.= 0.018) involving three down-regulated and four up-regulated genes (**Table 6**)  Cell compartment GO enrichment analysis of differentially expressed genesGOSGO:0062023 Collagen-containing extracellular matrixAPOC3ADAMTS9SERPINA5COL12A1S100A4S100A6FOSGO:0005743 Mitochondrial inner membranePLA2G4BNDUFC2-KCTD14
Genes (12): CYP1A1, ACTB, PUM1, GALNT16, RGPD5, GAPDH, COL12A1, F13B, SLC5A3, GPX2, SULT1A3, CAPN8

Column: nutrients-12-01281.nxml--RNA_Seq
Genes (9): CYP1A1, F13B, SULT1A3, SLC5A3, CAPN8, RGPD5, GALNT16, COL12A1, GPX2
